Gene lists read by software from the paper's tables and supplementary files (Rummagene). Names were converted to human gene symbols, whatever the organism studied; row order is not kept.

Genes (12): RAPGEF3 RAP1B B2M RAP2B LPL CEBPA PPARG RAPGEF4 FABP4 RAP2A RAP1A RAP2C
Column: pone.0034114.s002.docx-0-Gene
Caption: were designed using Primer Experss 2.0 (Applied Biosystems) and the sequences are listed in **Table S1**  List of real-time RT-PCR primer sequences. (DOCX)  Click here for additional data file

Paper: PMC3313974
